Gene lists read by software from the paper's tables and supplementary files (Rummagene). Names were converted to human gene symbols, whatever the organism studied; row order is not kept.

Genes (419): CD244 RYK FHL3 UCP3 DIP2B KCNK13 NDUFS5 YTHDF2 NEU1 RNF13 FBXO6 PARK7 MAP1S FBN2 PDK1 MED11 MST1R KCNMA1 STIM1 PHC3 TOP3B ASB13 SLFN12 HEMK2 DOCK8 PRRC2A SLC22A5 VASP DUS2 AAGAB EIF3C TBC1D5 ACD ANAPC13 SAMD10 BECN1 LUZP1 SDCCAG8 DISP3 TRAPPC11 ZNF608 NPC1 CDRT4 AKR1C2 PRPF6 APEH ALMS1 DDX5 HSD17B12 POLR1H PPP1CB MAP3K2 NSF SF3A3 DCUN1D2 ACSL6 TMEM79 DGKZ SLC9A1 REEP3 SPSB1 ARHGEF17 CYB5B MSL2 UQCC1 ITSN2 ATP5F1C B4GALT4 GNA12 HIF1AN PAQR6 NAV1 PLA2G15 LYL1 ASAH2B CYP21A2 CA8 MEIKIN SEMA3C CRIM1 SH3RF3 OSBPL6 KYAT3 GCDH TXNDC17 FN3K PHACTR4 PHAF1 LDAH RNF166 USP49 DXO CDC42SE2 L3MBTL2 MEMO1 ANKRD11 PLCB3 TRIM33 NDST2 ZNF683 CD93 ARHGAP1 S100A1 ADSL KIF3A PPM1G PRELID1 TYW1B C6orf62 GPR160 PRDM4 CEP63 TBC1D17 PIEZO1 TRIM23 MICAL2 PARD6A TBC1D16 PRR12 WIPI1 LY6G5C PPP2R1B ECI1 ACSF3 RBM26 APOA2 RSF1 C2orf42 LST1 DGKD ARFGEF2 PLEK FOXD4 HFE EFHB OXNAD1 CCDC157 MSL1 ZNF33B SLC26A8 MPP2 SLC16A6 FNIP1 SYT11 SARM1 DPEP3 GMCL1 SH2B1 MYO7B LMTK1 RNF40 IGHMBP2 MICOS10 TMEM223 IP6K2 COPA ST3GAL3 SPATC1L ZNG1A INPP5B CBFA2T3 KRTCAP3 WASHC1 PRMT7 PEX14 COG4 C2 CLIP2 EEFSEC POLDIP2 ZNF746 CNNM2 ATP2A1 RAD18 STK11 C4A WNT4 WBP1L LIMA1 USP35 GABBR1 NPIPB6 SRPK1 NEFH ITIH2 KCNJ15 IL20RB PHIP SMARCD1 ADO H2BC5 RGS9 RNASEH2A MAPK13 DMPK HSD17B11 PADI2 PDCD11 GFPT1 ZNF438 LCAT ZNF322 HLA-DOA PRDX5 TULP4 DLG5 PRSS16 CSTA CHD3 SHPK UTP11 ZFP57 STAMBP NMT2 TPCN2 MRPL21 SMG5 ZMYND15 TNFSF13 DMAC2 ID1 CALR JAK1 ZKSCAN4 RGPD8 CEP95 FAM234B FAM149B1 TMT1A GAS6 KCNB1 VPS9D1 VWA7 HOXA10 NSMF GTF2A1 ATG16L1 H4C9 GNAI2 ADAM15 TUFM SMARCE1 ZKSCAN3 FN3KRP ZBTB38 ZNHIT6 CTSA PDLIM7 SLC22A31 SLC48A1 TMEM65 STIM2 APOBEC3H VAT1 TAX1BP3 C1orf122 NLRC4 MORC2 HOXB4 CASP9 STK39 FAM168A C4B STAC3 ASB16 PLEKHG3 TMED6 CXCL16 SULT1A2 AKAP13 VTA1 AKNA FCHO1 H2BC12 THBD SBF2 AGAP3 LARP7 AFF4 AFAP1 FABP2 TRMT61B PKN3 FARSA PTPN7 MXD3 EOGT NPEPPS RAB43 ZNF778 TET3 PPT2 PCYOX1L SMARCA4 DBN1 PABPC4 POC5 TTC38 HSPBAP1 H4C8 CCT3 PKP4 ENTPD1 HMGN4 STAU1 FBXL4 ACOT7 FEZ2 DERL3 HOXB3 DNAI2 SESN2 SLC12A4 INTS7 PDGFB FAU NDUFB8 LAIR2 CAPN11 CORT KLHL20 GOSR2 CROCC CNTLN GNGT2 NRDE2 ACAT1 NBR1 H2BC9 POU6F1 PTOV1 GLMP FUZ ARL4D TBKBP1 VMA12 RAPGEF6 C20orf204 ELMO3 HEBP2 CACYBP EPHB1 ZNF320 SLC22A4 CCDC25 CAPRIN2 PTGR1 CCDC92 MUC1 TCF19 TMEM87B GDF9 NPIPB7 NCSTN THBS3 ATF1 SMG7 ATXN2L BTN2A2 CABIN1 GALNS RELT HOXB2 RPP14 DNAH10 GALM EFTUD2 SHOC2 ANKLE1 GAB2 ZCWPW1 ZNF664 MRTFA MFGE8 SETD9 ATL3 CEP170 TRMT1L CTRL IPO8 HMCES ID3 TTYH2 HCK MAFF PLEKHD1 BTN3A2 RARA RAB24 SCD5 WDPCP COG5 ATP6V1C2 PPHLN1 ARPC1B MMP11 PLCB2 RBM6 SLC4A9 ITLN1 TOMM7 CTNS ZNF808 NT5E TUBA1A BCKDHA UBE2H PXK STOML1 CCDC200 HLA-DPB1 POLR1B GNLY ATP13A2 CHRNB1 BTBD10 TMEM106C ARLN POGLUT3
Column: sj-xlsx-2-sci-10.1177_00368504261463907.xlsx-S2_Table-FUSION_identified_556_significant_genes_associated_with_VVs; sj-xlsx-2-sci-10.1177_00368504261463907.xlsx-S2_Table-FUSION_identified_556_significant_genes_associated_with_VVs

Paper: PMC13305478
